Source: Rummagene, which extracts columns of genes from supplementary tables. Genes are given as human symbols even where the study used another organism, and not in the table's order.

Genes (51): ABCB10, AFP, AKR1C1, ALAS2, ANK1, BLVRB, BMP2K, CCND3, CPEB4, EMCN, EPB42, ERMAP, FECH, GATA1, GFI1B, GYPA, GYPB, HBA1, HBA2, HBB, HBE1, HBG1, HBG2, HBQ1, HBZ, HCN3, HEMGN, KLF1, LXN, MBD2, MIMS2, NFE2, NPL, PARM1, PCGF5, PLEK, RCL1, RELN, RGCC, RHAG, SLC25A37, SLC4A1, SNCA, SPTA1, SYNPO2, TAL1, TENT5C, TFRC, TUBB1, UCP2, XK
Column: gb-2007-8-11-r240-S7.xls-up_regulated_EB_to_BC-Symbol
Caption: and those involved in heme synthesis (ALAS2). Additional data files 3, 4, 5, 6, **7**  Additional data file 7Genes that are up-regulated upon differentiation of EBs into BCs  Click here for file

Genes (12): CD34, CDH5, EGR1, EPOR, GATA1, GATA2, ITGA2B, KDR, LMO2, MPL, SPN, TFRC
Column: gb-2007-8-11-r240.nxml--Unnamed_0
Caption: among multiple comparisons, of which a subset of genes were confirmed by immunocytochemistry (Table **1**)  Characterization of hESCs and BCs by immunocytochemistry and Affymetrix arraysGATA1GATA2CD71EPO-RTPO-RLMO2β-CateninEGR1Integrin α4Integrin β1VE-cadherinE-cadherinKDRPECAM (CD31)CD34CD41CD43

Genes (134): ABI2, ALPK2, ANKRD37, AP1S2, APLNR, ARRDC3, B3GNT7, BEND5, BMP4, BNIP3, BOC, CA14, CACNA2D3, CD1D, CD200, CDH11, CDH3, CERS4, CFC1, CLDN23, COL9A3, CORO2A, CRABP2, CRIPTO, CTSV, DLX2, DPCD, DUSP6, DYNC1I1, EDNRB, EIF4E3, ESRP1, ETV1, F11R, FAM13A, FDFT1, FUBP1, FZD10, GABRB3, GABRP, GADD45G, GAL, GCNT2, GPC4, GRIP2, HAPLN1, HECW2, HEY1, HHIPL2, HMGCR, HMGCS1, HS3ST3A1, IL17RD, INPP4A, IRS1, ISL1, ITGA9, KHDRBS3, KIF26A, KIF5C, KIFC2, KLF8, L1TD1, LARP7, LIPG, LIX1, LRATD2, LRRFIP1, MBD2, MESP1, MICAL1, MSX1, MSX2, MXI1, NAMPT, NANOG, NECAB1, NEK2, NFXL1, NMU, NPY1R, NRG1, NTS, OTX2, P3H2, PCOLCE2, PDE7A, PHLDA1, PLCB1, POU5F1, PPL, PPP4R2, PSAT1, PTCH1, PTK7, PTPN5, PTPRG, PXYLP1, RAB20, RCSD1, RFX7, RGS13, RNF175, SALL1, SALL4, SFRP2, SIX4, SLC16A1, SLC36A4, SLCO2A1, SORL1, SOX9, ST3GAL6, STARD4, STC1, TAFA5, TET1, TFAP2A, TFAP2C, TMEFF1, TMEM185A, TNNT1, TPD52, TRAF5, TWIST1, VANGL2, VEGFA, WNT5A, WSB1, ZC2HC1A, ZIC2, ZNF138, ZNF33A, ZNF83
Column: gb-2007-8-11-r240-S6.xls-down_regulated_EB_to_BL-Symbol
Caption: HBZ, and those involved in heme synthesis (ALAS2). Additional data files 3, 4, 5, **6**  Additional data file 6Genes that are down-regulated upon differentiation of EBs into BCs  Click here for file

Genes (1925): AAK1, AARS2, AASDHPPT, ABCA1, ABCB8, ABCB9, ABCC4, ABCC5, ABCD3, ABHD11, ABHD14A, ACADS, ACAP3, ACE, ACER1, ACKR5, ACP3, ACRBP, ACSS1, ACTR1B, ACTR2, ACVR1B, ACY3, ADAM12, ADAM22, ADAM30, ADAMTS18, ADAMTS3, ADAMTS6, ADAMTSL5, ADARB1, ADAT2, ADCK2, ADCY1, ADCY6, ADD2, ADGRF3, ADGRF4, ADGRG1, ADORA1, ADORA3, ADRA1D, ADRA2B, AFDN, AFF3, AGAP2, AGPAT2, AGPAT3, AGTR2, AHNAK, AHSG, AIPL1, AK1, AK8, AKAP7, AKAP8L, AKAP9, AKR1E2, AKT1S1, ALAS2, ALDH16A1, ALDH1A2, ALDH3B1, ALDOB, ALG5, ALK, ALKBH7, ALOX5, ALPI, ALS2, ALX3, AMBP, AMN, AMOTL1, AMPD3, AMZ1, ANGPTL2, ANGPTL6, ANK1, ANKMY1, ANKRD1, ANKRD16, ANKRD23, ANKRD24, ANKRD30B, ANKRD33, ANKUB1, ANO8, ANO9, ANP32B, ANTXR1, ANXA6, AP5Z1, APAF1, APBA1, APBB1IP, APC2, APOA2, APOA4, APOB, APOBEC3D, APOE, APOH, APOL2, AQP5, AREL1, ARFGAP3, ARHGAP23, ARHGAP35, ARHGAP4, ARHGAP45, ARHGDIG, ARHGEF10L, ARHGEF2, ARHGEF25, ARHGEF28, ARID1B, ARID5B, ARK2N, ARL4C, ARL8A, ARSA, ARSD, ARVCF, ASAH1, ASB10, ASB14, ASCL1, ASCL2, ASIC4, ASIP, ATF5, ATF6B, ATL2, ATM, ATOH8, ATOSB, ATP10A, ATP11A, ATP13A4, ATP2A2, ATP2A3, ATP2B2, ATP4B, ATP5MF, ATP5MJ, ATP6V0A1, ATP6V0C, ATP6V1A, ATP6V1H, ATP7B, ATP8A2, ATP9B, ATXN7L1, AUH, AURKAIP1, AVP, B3GAT3, B3GLCT, B3GNT3, B4GALT1, BACH1, BACH2, BAD, BANF2, BARHL1, BAX, BAZ1B, BAZ2A, BBOF1, BCAN, BCL2L1, BCL6, BCL6B, BCL9L, BCORL1, BDH1, BDNF, BEST1, BHLHE22, BLK, BLTP1, BLTP2, BLVRB, BMERB1, BMP1, BMP2K, BMP7, BMP8A, BOLL, BPIFB2, BPNT2, BRCA1, BRSK2, BSND, BTBD16, BTK, BTNL9, BTRC, BUB1, C10orf53, C10orf67, C11orf21, C1QTNF6, C1orf21, C1orf53, C20orf141, C20orf173, C21orf58, C4BPB, C5AR2, C5orf15, C8A, C8orf58, CA1, CA12, CA13, CA5A, CA7, CACNA1A, CACNA1H, CACNA1I, CACNA1S, CACNG5, CACNG6, CACNG7, CADM3, CADPS, CALCA, CALCOCO1, CALN1, CAMK1D, CAMK2B, CAMK2N2, CAMKMT, CAMP, CAMTA1, CAPN13, CAPN15, CAPZB, CARD14, CARHSP1, CARMIL3, CASKIN1, CASP10, CASP2, CASQ1, CASR, CATSPER2, CATSPERG, CATSPERT, CBL, CCAR1, CCDC106, CCDC13, CCDC136, CCDC14, CCDC88C, CCIN, CCL24, CCM2, CCNC, CCND2, CCND3, CCNE2, CCNF, CCNJ, CD101, CD244, CD300A, CD300LB, CD300LG, CD38, CD40LG, CD48, CD55, CD6, CD84, CDAN1, CDC25C, CDC27, CDC42EP4, CDC42SE1, CDC42SE2, CDC50B, CDCA7L, CDCP1, CDH17, CDH18, CDH22, CDH23, CDH26, CDH6, CDH8, CDH9, CDKN2D, CDS1, CDSN, CDX2, CEACAM19, CEACAM3, CEACAM7, CEBPE, CELF3, CEND1, CEP128, CEP295, CEP41, CEP44, CERCAM, CES5A, CFAP410, CFAP74, CFAP91, CFB, CFH, CGA, CHAT, CHD5, CHD8, CHMP1B, CHPF, CHRD, CHRM3, CHRM5, CHRNA2, CHRNA6, CHRNE, CHST12, CIB2, CIB3, CIBAR1, CIITA, CIMAP2, CIROZ, CISH, CITED2, CKAP4, CLCN1, CLCN4, CLCNKB, CLDN18, CLDN2, CLDN9, CLEC1B, CLEC4M, CLIP1, CLN6, CLPS, CLRN1, CLTA, CMA1, CMIP, CMKLR1, CNGB1, CNIH4, CNOT6L, CNOT9, CNTFR, CNTNAP5, CNTROB, COA3, COBL, COL11A1, COL11A2, COL1A1, COL20A1, COL24A1, COL25A1, COL26A1, COL2A1, COL4A4, COL4A6, COL9A2, COMMD4, COPS9, COQ8A, COQ9, CORO7, CPA4, CPEB3, CPNE5, CPOX, CR1, CRB2, CREBBP, CRKL, CRTAC1, CRYBG2, CSGALNACT1, CSK, CSMD2, CSN1S1, CST5, CTIF, CTNND1, CTSD, CTSE, CTSZ, CTTNBP2, CXCL2, CXCR2, CXXC4, CYB561A3, CYGB, CYP11B1, CYP19A1, CYP1A2, CYP21A2, CYP26B1, CYP2A6, CYP2A7, CYP2C9, CYP4A11, CYTH4, DACH1, DCAF7, DCBLD2, DCHS1, DCLK2, DCUN1D1, DDAH1, DDC, DDX50, DDX54, DEFA6, DEFB106A, DEFB118, DEFB127, DEGS2, DGAT2, DHH, DHRS4, DHX32, DHX8, DIAPH1, DICER1, DIDO1, DIO2, DIO3, DISC1, DISP3, DLEU7, DLK1, DMPK, DMTN, DMWD, DNAH1, DNAH10, DNAH11, DNAH3, DNAH9, DNAI1, DNAJB13, DNAJB8, DNAJC4, DNASE1L2, DND1, DNM1, DOC2B, DOCK1, DOCK10, DOCK4, DOHH, DOK1, DOK3, DOK4, DPEP1, DPF3, DPP9, DPYD, DPYSL4, DRAP1, DRC3, DRD2, DRP2, DSCC1, DST, DTNA, DTYMK, DUOX1, DUSP18, DUSP9, DYNC1H1, DYNC1LI2, DYNC2I2, DYNLRB1, DYRK1A, DYRK1B, E2F2, E2F8, ECE1, EFHD1, EFNA5, EGF, EGLN2, EGR4, EHBP1, EHD2, EHMT1, EHMT2, EIF2AK3, EIF3B, EIF4ENIF1, ELAPOR1, ELAVL4, ELK1, ELMO1, ELMO2, ELOA, ELSPBP1, EMID1, EMILIN2, EML2, EML5, ENAH, ENTPD5, ENTR1, EPB41, EPB41L4B, EPB42, EPG5, EPHA5, EPHA8, EPN1, EPOR, EPS8L3, EPX, ERBB2, ERCC4, ERLIN2, ERMAP, ESPN, ESR1, ESR2, ESS2, ESYT3, ETV7, EVC, EXOC3L2, EXOC6B, EXOC7, EXPH5, EXTL1, F2RL2, F5, FAAP20, FABP1, FABP2, FABP3, FADS2, FAH, FAM110D, FAM120A, FAM151A, FAM153A, FAM162A, FAM171B, FAM199X, FAM234B, FAM3D, FAM53B, FAM78B, FAM89B, FAM9C, FANCA, FAR2, FASLG, FBLN1, FBRS, FBXO2, FBXO31, FBXO4, FBXO40, FBXO7, FBXO9, FBXW10B, FCHO2, FCMR, FCN2, FCRL2, FECH, FERMT1, FEV, FFAR1, FGA, FGB, FGD2, FGF1, FGF18, FGF22, FGF23, FGF5, FGFBP3, FHAD1, FIGNL1, FKBP1B, FKBP3, FKBP5, FLI1, FMNL2, FMNL3, FOLR1, FOLR3, FOXK2, FOXL2, FOXN4, FOXO4, FOXP1, FPR2, FRAS1, FRG1, FRMD1, FSHR, FSTL4, FTCD, FTL, FURIN, FUT2, FXYD4, FZD2, G6PC2, GAB2, GAB3, GABRB1, GAD1, GAGE1, GAK, GALK1, GALNT10, GALNT16, GALNT5, GALNT7, GALNT8, GALNT9, GARIN5B, GAS2L2, GAS7, GATA1, GATA4, GATA5, GATM, GBF1, GCC1, GCLC, GDA, GDF2, GDF5, GDPD1, GFER, GFI1B, GGA2, GGN, GGT7, GHRL, GHSR, GIGYF1, GINS2, GIPC3, GIPR, GJB4, GJC2, GK, GLCCI1, GLI2, GLIS1, GLOD4, GLP1R, GLP2R, GLRX5, GMDS, GNAI2, GNAS, GNB4, GNG2, GNG4, GNG7, GNL1, GNL3L, GP1BA, GP1BB, GPATCH4, GPBAR1, GPC3, GPC6, GPD1, GPLD1, GPR12, GPR132, GPR146, GPR15, GPR156, GPR82, GPRC5C, GPRC5D, GPRIN2, GPSM1, GPX5, GREM2, GRIA1, GRID1, GRIK5, GRIN1, GRIN2A, GRIN2B, GRIN2C, GRK2, GRK6, GRM7, GRM8, GRP, GSE1, GSN, GSTA3, GTF2IRD2, GTSE1, GUCA1A, GUCA1B, GUSB, GYPA, GYPB, GYPC, GYPE, H1-7, H2AX, H2BC13, H4C9, HABP2, HAND1, HAND2, HAO1, HAO2, HARS2, HAVCR2, HBA1, HBA2, HBB, HBE1, HBG1, HBG2, HBZ, HCFC1, HCN3, HDAC4, HDAC5, HDAC6, HDAC7, HDHD3, HECA, HECTD1, HECW2, HEMGN, HEMK2, HEPHL1, HEYL, HFE, HGFAC, HIC2, HID1, HIPK1, HIPK2, HIPK4, HLA-DOA, HMCN2, HMGA2, HMX1, HNF4A, HNMT, HNRNPF, HOMER3, HOXB1, HOXB3, HOXB4, HOXB5, HOXB8, HOXC5, HPS1, HPX, HR, HRH3, HRK, HS1BP3, HS3ST1, HSD3B2, HSF4, HSPA12A, HTN1, HTN3, HTR1D, HTR1F, HTR4, HTR7, HUNK, HYAL3, IBSP, ICA1L, ICAM3, ICMT, IDI1, IDS, IDUA, IFI27L2, IFNA16, IFNA17, IFNA2, IFNA4, IFNA7, IFNLR1, IFT80, IFT81, IGF1R, IKBKB, IKBKG, IKZF1, IKZF2, IL12RB1, IL17C, IL17RC, IL17RE, IL18BP, IL22, IL36A, IL37, IL38, ILDR1, IMPDH1, ING5, INHBC, INO80B, INPP4A, INPPL1, INSL3, INSRR, INTS10, INTS7, IPO11, IQCF1, IQCN, IQSEC1, IQSEC2, ITGA11, ITGA2B, ITGA9, ITGAD, ITGB3, ITGB4, ITIH4, ITPKB, JMJD1C, JOSD2, JRK, KATNAL1, KATNIP, KBTBD2, KCNA10, KCNAB1, KCNAB2, KCNB2, KCND3, KCNE2, KCNG1, KCNH7, KCNIP2, KCNIP3, KCNIP4, KCNJ10, KCNJ13, KCNJ5, KCNK10, KCNK16, KCNK7, KCNQ3, KCNQ4, KCNQ5, KCNS2, KCNT1, KCTD16, KCTD17, KDM2A, KDM4C, KEL, KHDC3L, KHSRP, KIAA0232, KIAA0319, KIAA1217, KIAA1614, KIDINS220, KIF13B, KIF27, KIR2DL1, KIR2DL2, KIR2DL3, KIR2DL4, KIR2DL5A, KIR2DS1, KIR2DS5, KIRREL3, KISS1, KLC3, KLC4, KLF1, KLF14, KLF3, KLHDC4, KLHL41, KLK1, KLK13, KLK14, KLK15, KLK4, KLK9, KMT2A, KMT2C, KNL1, KPLCE, KREMEN1, KRIT1, KRT2, KRT24, KRT3, KRT32, KRT34, KRT40, KRT71, KRT82, KRT85, KRTAP1-5, KRTAP17-1, KRTAP19-1, KRTAP2-1, KRTAP4-11, KRTAP4-3, KRTAP4-5, KRTAP4-6, KRTAP5-8, KRTAP9-2, KRTAP9-4, KSR1, LALBA, LAMA2, LAMB1, LAMC3, LDB1, LDB3, LDLRAD4, LECT2, LEF1, LHFPL5, LHFPL6, LHX9, LILRA2, LILRB3, LIMK1, LMO2, LOX, LOXL2, LOXL4, LPAR5, LPO, LPP, LRCH1, LRCH3, LRFN2, LRP2, LRP4, LRRC43, LRRC4B, LRRC52, LRRN2, LRRN4, LSM14B, LSP1, LTBR, LY6G6C, LY6G6D, LY6G6F, LYL1, LYNX1, LYPD5, LYZL6, MACROD2, MAGEC2, MAN1A2, MAP1A, MAP1LC3A, MAP2K7, MAPK10, MAPK12, MAPK14, MAPK8IP2, MAPK8IP3, MAPRE3, MARCHF10, MARCKS, MASP2, MAST2, MAU2, MAX, MBD1, MBD3L1, MBNL1, MBP, MC2R, MCAM, MCF2L, MDM2, ME3, MECP2, MED12, MED16, MED24, MED26, MED27, MEF2C, MEGF10, MEGF11, MEIS3, MELTF, MESP2, MET, METRN, METRNL, MEX3C, MFAP5, MFNG, MGAT3, MICAL3, MICU1, MIOX, MIS18A, MLANA, MLIP, MLLT6, MLN, MLX, MMP11, MMP19, MMP2, MMP27, MOG, MOGAT2, MOGAT3, MORN4, MOV10, MPL, MPO, MPPED1, MPRIP, MR1, MRAP, MRC2, MRPL38, MRPS25, MS4A5, MSRA, MST1, MTA1, MTG2, MTHFD1L, MTHFD2L, MTNR1B, MTOR, MUC12, MUC17, MUC3A, MUC5AC, MUC6, MUC8, MVK, MXD3, MYBPH, MYEF2, MYL3, MYL4, MYLIP, MYO10, MYO15B, MYO1D, MYO1E, MYO3A, MYO7A, MYO7B, MYOM2, MYOM3, MYOZ3, MYPN, MYRF, MYT1L, N4BP2L1, NAA35, NAALADL2, NAB2, NADK, NAV1, NCBP1, NCEH1, NCKIPSD, NCLN, NCOR1, NCR2, NCR3, NCS1, NDUFA10, NDUFA11, NDUFAF5, NDUFV1, NEDD4L, NEIL1, NETO2, NEXMIF, NFAM1, NFATC1, NFE2, NFKB2, NHERF4, NHSL1, NIPSNAP3A, NKX2-1, NKX2-5, NLGN4X, NLRC4, NLRP1, NLRP13, NLRP4, NME9, NMUR2, NOBOX, NOL7, NOP14, NOS1, NOTCH3, NOVA2, NOX5, NPAS3, NPAS4, NPHP1, NPL, NPM2, NPPA, NPR1, NPRL3, NR0B2, NR1D1, NR1I2, NR2F6, NR6A1, NRAP, NRGN, NRL, NRP1, NRP2, NRROS, NRSN2, NSA2, NSD2, NSF, NSFL1C, NSL1, NSMAF, NSMF, NSUN3, NT5C1A, NT5C2, NTAN1, NTF4, NTN3, NTRK2, NTRK3, NUCB1, NUDCD3, NUDT14, NUDT17, NUDT22, NUDT3, NUDT4, NUDT7, NUP153, NUP210, NUP214, NUP50, NUTM2G, NXPE1, OBP2A, OGT, OIT3, OLAH, OPHN1, OPN5, OPRPN, OR10H3, OR1F1, OR1J4, OR1Q1, OR2C1, OR2H1, OR2K2, OR2W3, OR3A1, OR3A3, OR4D1, OR4N4, OR51M1, OR7C2, OR8B8, OR8D1, ORAI2, OSBP2, OSBPL11, OSGEP, OSGIN1, OTOR, OTOS, OTX1, OXER1, P2RX2, PABIR1, PACC1, PACS1, PADI3, PAICS, PAPLN, PAPOLG, PAPPA, PAQR5, PAQR6, PARD3B, PARVA, PARVG, PAWR, PAX3, PAX4, PAX5, PAX8, PBOV1, PBRM1, PBX1, PBXIP1, PCDH11X, PCDHA10, PCDHGA10, PCDHGA3, PCDHGA9, PCDHGB6, PCDHGC4, PCGF5, PCNX2, PCP2, PCSK4, PCSK6, PDCD1LG2, PDE1C, PDE3A, PDE3B, PDE4A, PDE6B, PDE7A, PDE8A, PDGFD, PDIA2, PDLIM5, PDLIM7, PDPR, PDZD7, PER3, PEX5L, PF4, PFKFB2, PFN4, PHACTR3, PHF20L1, PHF21A, PHLDB1, PHLDB3, PICK1, PIEZO2, PIF1, PIGQ, PIGR, PIGS, PIK3R2, PILRA, PIN4, PIP, PIP4K2B, PITPNA, PITPNM2, PITPNM3, PITX3, PKD1L2, PKDREJ, PKLR, PKM, PKN3, PKNOX1, PLA2G15, PLA2G4B, PLAAT2, PLAC8, PLB1, PLCB2, PLCH2, PLCXD2, PLD4, PLEKHA2, PLEKHB1, PLEKHG1, PLEKHG5, PLEKHN1, PLG, PLIN4, PLXDC1, PLXNA4, PLXNB1, PLXNC1, PLXND1, PMFBP1, PNMA3, PNPLA5, POFUT3, POLN, POLQ, POLRMT, POMGNT1, POMT1, POSTN, POU2F1, POU3F3, POU4F1, POU6F1, POU6F2, PPA2, PPARGC1B, PPBP, PPFIA3, PPIB, PPOX, PPP1R11, PPP1R12B, PPP1R17, PPP1R27, PPP1R3B, PPP1R3F, PPP1R9A, PPP2R2C, PPP2R3B, PPP2R5B, PPP3CC, PPP3R2, PPT2, PRAP1, PRDM12, PRDM5, PRDM8, PRICKLE1, PRICKLE2, PRKACG, PRKAG2, PRKAR1B, PRKAR2A, PRKCA, PRKCB, PRKCE, PRKCZ, PRLR, PRM3, PRODH2, PROP1, PROZ, PRR3, PRR5, PRSS33, PSG1, PSG6, PSG9, PSMD4, PTCRA, PTGDR, PTGER1, PTGIR, PTGS1, PTK2B, PTN, PTP4A3, PTPN1, PTPN18, PTPN2, PTPN21, PTPN5, PTPRA, PTPRM, PTPRT, PTRH1, PUDP, PWP2, PYGB, PYM1, QPRT, QTMAN, RAB20, RAB30, RAB31, RAB40C, RAB6A, RABEP2, RABL6, RAD51D, RAD52, RAI1, RANBP17, RANBP3, RAP2A, RAPGEF1, RARA, RASAL1, RASL11B, RBBP6, RBFOX1, RBFOX2, RBM15, RBM26, RBP1, RBSN, RCL1, RCSD1, RDH13, RDH8, RDX, REC8, RECK, RECQL5, REEP6, REG1B, REG3G, REG4, RELN, RERG, RFT1, RFXAP, RGS17, RHAG, RHBDD3, RHBG, RHCE, RHD, RHO, RHOBTB2, RHOQ, RHPN1, RIF1, RILP, RIMS2, RIMS3, RIPK3, RIPOR3, RLBP1, RNASET2, RNF130, RNF151, RNF170, RNF187, RNF216, RNF220, RNPEPL1, ROR2, RPL10, RPL18, RPL31, RPRD1B, RPS19, RPUSD3, RREB1, RSPH3, RSPH9, RTKN2, RTL3, RTL9, RTP3, RUNDC3A, RUNX1, RUNX1T1, RXRA, RYR2, S1PR5, SAA2, SACK1A, SAMD3, SAMM50, SAP30, SARDH, SBSPON, SCAMP2, SCAMP4, SCAPER, SCARB1, SCARF1, SCNN1A, SCTR, SCUBE1, SCUBE3, SDC3, SDHB, SEC13, SEC14L3, SEC14L5, SEC22C, SEMA3F, SEMA6A, SERPINA10, SERPINA4, SERPINA7, SERPINB13, SERPINB6, SERPIND1, SESN3, SETD3, SETMAR, SFT2D1, SFTA2, SFTPC, SGMS1, SGSM3, SH2D3A, SH2D3C, SH2D4B, SH3BP1, SH3GL3, SH3PXD2A, SH3TC1, SHARPIN, SHB, SHCBP1L, SHLD2, SHMT1, SIGLEC6, SIGLEC7, SIGLEC8, SIGLEC9, SIM2, SIN3B, SIPA1L2, SIRPA, SIRT2, SIRT3, SIX5, SKI, SLA2, SLC12A3, SLC12A4, SLC12A9, SLC13A2, SLC13A4, SLC15A1, SLC16A3, SLC17A1, SLC18A3, SLC1A2, SLC1A4, SLC22A13, SLC25A30, SLC25A37, SLC25A40, SLC25A5, SLC25A51, SLC26A3, SLC27A5, SLC28A1, SLC28A2, SLC2A4, SLC2A5, SLC30A10, SLC30A5, SLC35C1, SLC35D1, SLC35D2, SLC35D4, SLC37A3, SLC38A1, SLC39A3, SLC39A5, SLC39A8, SLC43A2, SLC44A5, SLC45A2, SLC45A3, SLC4A1, SLC4A4, SLC4A8, SLC5A1, SLC5A10, SLC5A11, SLC5A12, SLC5A7, SLC5A9, SLC66A3, SLC6A13, SLC6A20, SLC9A5, SLC9D1, SLCO2B1, SLCO4A1, SLIT1, SLX1B, SLX4, SMAD6, SMARCA2, SMARCB1, SMG6, SMR3A, SMTN, SNCA, SNCG, SNPH, SNRNP70, SNTB1, SNTG1, SNX13, SNX19, SNX20, SNX21, SNX22, SNX25, SORCS1, SOS2, SOX4, SOX5, SOX6, SP3, SP6, SP7, SPACA9, SPAG11B, SPAG8, SPANXA1, SPART, SPATA3, SPC24, SPEG, SPIN2A, SPINK13, SPINK6, SPN, SPRR2G, SPRR4, SPTA1, SPTB, SPTBN1, SPTBN4, SPTBN5, SQLE, SRC, SRCIN1, SRD5A3, SRGAP3, SRRM2, SRRT, SRSF4, SSBP3, SSTR4, SSX2, SSX3, ST18, ST3GAL2, ST3GAL3, ST8SIA6, STAB1, STAB2, STAC2, STAC3, STAT6, STEAP3, STH, STK3, STRADA, STRBP, STX1A, STX1B, STYXL1, SUFU, SULT1A1, SULT1C2, SULT2A1, SVEP1, SVIL, SYDE1, SYK, SYNGAP1, SYNJ2, SYNPO2L, SYT5, SYT8, SYTL5, SYVN1, TAAR8, TAB2, TAB3, TAC3, TACR1, TACSTD2, TADA2A, TAF6L, TAF8, TAFA1, TAL1, TAMALIN, TAPBP, TAS1R1, TAS1R2, TAS2R1, TAS2R10, TAS2R14, TAS2R39, TAS2R41, TBCD, TBX1, TCAP, TCEA2, TCEANC2, TCF3, TCN1, TDRD1, TEAD2, TEC, TECTB, TEF, TF, TFRC, TGFA, TGFBR2, TGFBR3, TGM2, THAP3, THUMPD3, TIMM23, TIMP2, TIRAP, TJP2, TLDC2, TLE5, TLE6, TLN2, TM7SF3, TMC1, TMC5, TMC6, TMCC2, TMED4, TMED8, TMEM164, TMEM190, TMEM234, TMEM259, TMPRSS2, TMPRSS6, TNFRSF10C, TNFRSF19, TNFSF18, TNK2, TNKS, TNNT2, TNNT3, TNPO2, TNRC6B, TNS3, TNS4, TNXB, TOB2, TONSL, TOP3A, TOR1AIP2, TOR3A, TOX3, TP53AIP1, TP53TG5, TPGS1, TPH1, TPPP, TRAK2, TRAPPC4, TRARG1, TREM2, TREML1, TRERF1, TREX1, TRIB1, TRIM17, TRIM36, TRIM4, TRIM50, TRIM51, TRIM62, TRIM66, TRIM7, TRIM74, TRIM8, TRIO, TRIOBP, TRMT2B, TRPM2, TRPM6, TRPM7, TSC22D1, TSC22D4, TSGA10, TSHB, TSNARE1, TSPAN32, TSPO2, TSSK6, TTBK1, TTC7B, TTLL11, TTLL3, TTLL5, TTLL7, TTPA, TTR, TUBB1, TUBGCP2, TUBGCP3, TXNDC5, TXNDC8, TYSND1, U2AF2, UAP1L1, UBA1, UBASH3B, UBE2D4, UBE2H, UBE2J2, UCP3, UGT1A6, UGT2B28, UNC13B, UNC13D, UNC5B, UNC93A, UPK1B, UPK3B, UQCC1, UQCRC2, UROD, UROS, USP29, USP49, USP6, UTS2B, VASH1, VDAC3, VGLL1, VGLL2, VHL, VIL1, VN1R5, VOPP1, VPS13D, VRK1, VRK3, VSTM4, VSX1, VTN, WDR1, WDR31, WDR37, WDR4, WDR43, WDR44, WDR64, WFDC3, WNT7B, WNT8B, WNT9A, WWP2, XG, XK, XYLT2, YIPF4, YPEL2, YPEL3, ZBTB16, ZBTB17, ZBTB40, ZBTB7A, ZC3H18, ZCCHC24, ZDHHC17, ZDHHC21, ZDHHC24, ZDHHC4, ZDHHC8, ZEB2, ZFHX2, ZFHX4, ZFP91, ZFPL1, ZFTRAF1, ZHX3, ZIC1, ZIC4, ZNF135, ZNF169, ZNF277, ZNF333, ZNF337, ZNF346, ZNF385A, ZNF397, ZNF420, ZNF479, ZNF484, ZNF490, ZNF496, ZNF518A, ZNF527, ZNF609, ZNF664, ZNF688, ZNF692, ZNF696, ZNF70, ZNF703, ZNF79, ZNF835, ZSCAN20, ZZEF1
Column: gb-2007-8-11-r240-S14.xls-BL_not_es_stromal-Symbol
Caption: Additional data files 3, 4, 5, 6, 7, 8, 9, 10, 11, 12, 13, **14**  Additional data file 14Genes that are up-regulated in BCs when compared to stromal cells  Click here for file

Genes (66): ABCB10, ADA, AKR1C1, ALAS2, ANK1, BLVRB, BMP2K, CCND3, CDH11, CITED2, CLCN3, CPEB4, CPOX, DAAM1, EPB42, ERMAP, FAXDC2, FECH, FZD4, GADD45A, GATA1, GATA2, GFI1B, GYPA, GYPB, GYPC, HAPLN1, HBA1, HBA2, HBB, HBE1, HBG1, HBG2, HBZ, HCN3, HEMGN, HEY1, ICAM4, KLF1, KLF3, LMO2, LXN, MBD2, MIMS2, MYL4, NFE2, NPL, PCDH17, PLEK, PPP1R14C, RARA, RELN, RGCC, RHAG, SELENBP1, SLC25A37, SLC4A1, SMAD6, SNCA, SPTA1, SYNPO2, TAL1, TENT5C, TLCD4, TUBB1, XK
Column: gb-2007-8-11-r240-S8.xls-up_regulated_ES_to_BL-Symbol
Caption: those involved in heme synthesis (ALAS2). Additional data files 3, 4, 5, 6, 7, **8**  Additional data file 8Genes that are up-regulated upon differentiation of ESCs into BCs  Click here for file

Genes (1397): ABCF2, ABHD12B, ABHD17B, ABI2, ACAT2, ACBD6, ACHE, ACOT7, ACP1, ACTA1, ACTL6B, ACTRT3, ACVR2B, ADAM19, ADAM29, ADAMTS19, ADD2, ADGRG2, ADGRL1, ADISSP, ADORA2A, ADSL, AEN, AFG3L2, AGAP1, AGFG1, AGMAT, AIMP2, AJAP1, AKIRIN1, AKR1E2, ALDH1B1, ALMS1, ANKHD1, ANKLE1, ANKRD39, ANKRD40, ANKS6, ANP32E, AP1S2, ARHGAP11A, ARHGAP22, ARHGEF39, ARID2, ARIH2, ARMC6, ARPC5L, ARSL, ART5, ASB3, ASF1A, ASH1L, ASNS, ASXL2, ATG12, ATIC, ATP5IF1, ATP5MC1, ATP5MC3, ATP5ME, ATP6V0D2, ATXN7L1, AXIN2, AZI2, AZIN1, B3GALT1, B3GNT7, B4GALT4, B4GALT6, B9D1, BAAT, BAIAP2L1, BAK1, BAX, BCAR1, BCL2L12, BCL2L13, BEND3, BEND4, BIRC5, BLMH, BMAL2, BMP2, BMP3, BMPR1A, BOLA2, BOLA3, BOP1, BPIFB4, BPTF, BRCA2, BRD3, BRIP1, BTBD7, BTF3L4, BYSL, C18orf21, C18orf54, C1GALT1, C1orf21, C1orf35, C1orf94, C21orf91, C22orf15, C6orf62, C8orf33, CA5B, CABP1, CABP4, CACNA2D2, CACNA2D3, CACYBP, CADPS, CALB1, CALM3, CAMK2N2, CAMSAP1, CAMTA1, CARD11, CARHSP1, CARM1, CARMIL2, CARS1, CASP3, CASR, CBL, CBX2, CBX5, CCDC172, CCDC181, CCDC54, CCDC88A, CCKBR, CCL26, CCNF, CCNI, CCT2, CCT3, CCT4, CCT6A, CCT7, CCT8, CD19, CDA, CDC123, CDC25A, CDC42BPG, CDCA2, CDCA4, CDCA7, CDH2, CDH4, CDHR1, CDIN1, CDK12, CDK16, CDK19, CDK8, CDKN3, CDV3, CDYL, CEBPZ, CELF1, CELF4, CELSR3, CENPF, CENPH, CENPI, CENPK, CENPL, CENPN, CENPU, CENPV, CENPW, CEP55, CEP78, CEP85, CER1, CFAP410, CFHR4, CHAF1B, CHCHD4, CHD5, CHEK2, CHGA, CHML, CHRM3, CHRM4, CHRNA5, CHST10, CHST4, CHST6, CHST7, CHST9, CHTOP, CIB2, CILP2, CIP2A, CKAP5, CKMT1B, CKS1B, CKS2, CLDN10, CLDN6, CLN6, CLN8, CLTB, CMIP, CNIH4, CNMD, CNN2, CNOT1, CNPY3, CNTNAP2, COA4, COA6, COA7, COCH, COL26A1, COL9A1, COL9A3, COMMD7, COPS7B, CORO2A, COX10, COX5A, COX5B, CPSF2, CPSF3, CPSF4, CPSF6, CRABP1, CRCP, CREB3, CRIPTO, CRLF1, CRX, CRYBG2, CSE1L, CSH1, CSH2, CSHL1, CSNK2A1, CSPG5, CSTF2, CTDP1, CTH, CTSV, CTTN, CXADR, CXCL5, CYP2B6, CYP2S1, DACT1, DAXX, DCAF13, DCAF7, DCHS2, DCP2, DCST1, DDAH1, DDX18, DDX19B, DDX20, DDX25, DDX28, DDX6, DENR, DEPDC1, DEPDC1B, DESI1, DESI2, DFFA, DHFR, DHODH, DHX33, DHX34, DHX37, DHX9, DIAPH2, DIAPH3, DKC1, DLAT, DLG5, DLGAP1, DLGAP3, DLL3, DNA2, DNAH1, DNAH14, DNAJA2, DNAJB5, DNAJB6, DNAJC18, DNAJC2, DNMT3A, DOK4, DOLPP1, DONSON, DPCD, DPH2, DPH3, DPH5, DPP3, DPPA2, DPPA4, DR1, DRAXIN, DSEL, DTNA, DTYMK, DUS2, DUT, DYNC1LI1, DYNLL2, DYRK2, E2F3, E2F5, EBNA1BP2, EBP, ECT2, EDNRB, EEF1D, EEF1E1, EGFR, EGLN3, EIF3A, EIF3B, EIF4A1, EIF4B, EIF4E, EIF4E2, EIF4EBP1, EIF4ENIF1, EIF5, EIF5B, ELAVL2, ELF2, ELOA, ELOVL6, EMC8, EMC9, EME1, EMP2, ENHO, ENO1, ENSA, ENY2, EPHA1, EPHX3, EPRS1, ERI1, ERVH48-1, ESR2, ETV4, ETV5, EXOSC1, EXOSC2, EXOSC3, EXOSC5, EXOSC8, EXOSC9, EXTL3, EYA3, FABP5, FAM120C, FAM216A, FANCF, FANCG, FAR1, FARSB, FASTKD4, FBXL18, FBXL19, FBXO10, FBXO11, FBXO22, FBXO25, FBXO28, FBXO5, FGD1, FGF18, FGF19, FGF4, FGF5, FGFR4, FHL3, FILIP1, FIRRM, FKBP1B, FLAD1, FLII, FLVCR1, FNDC3A, FOSL1, FOXA2, FOXA3, FOXG1, FOXH1, FOXK2, FOXRED1, FRAT2, FRMD8, FSCN1, FSTL4, FTSJ1, FUBP1, FUOM, FUS, FUT1, FXR1, FXYD6, FZD5, G2E3, GABPB2, GABRA5, GABRB3, GADD45GIP1, GAL, GAL3ST3, GALNT14, GAP43, GAPDH, GAR1, GART, GATAD2A, GCK, GDF1, GDF11, GDF3, GEMIN4, GEMIN5, GEMIN6, GEMIN7, GFPT2, GH1, GH2, GID4, GJC1, GLDC, GLI1, GLI2, GLMN, GLRX3, GMNN, GMPS, GNA13, GNAL, GNAS, GNB1L, GNG4, GNL2, GPATCH4, GPC2, GPC4, GPR143, GPR19, GPR61, GPRASP3, GPT2, GRB10, GRB14, GRIA3, GRID2, GRIN2D, GRPEL2, GRSF1, GRWD1, GSC, GSPT1, GTF2E1, GTF2H2, GTF3C2, GTF3C4, GTPBP4, GTSE1, GUCA1A, H2AC4, H2AZ1, H2AZ2, H3-4, H4C11, H4C12, HAPLN4, HAUS6, HAVCR2, HCCS, HDAC2, HDAC8, HEATR1, HELLS, HIKESHI, HIPK2, HK2, HMCN2, HMGB3, HMGCR, HNRNPA3, HNRNPAB, HNRNPD, HNRNPU, HOMER1, HPDL, HPS3, HRK, HS3ST3A1, HS3ST5, HSP90AB1, HSPA14, HSPA4, HSPA8, HSPA9, HSPD1, HSPE1, HTR3A, HTR3C, IBA57, ICMT, IDO1, IFNLR1, IFT140, IGFBPL1, IL11, IL23A, IMMT, INA, INHBE, INTS11, INTS7, IPO11, IPO4, IPO5, IPO7, IREB2, ISCA1, ITCH, ITGA6, IZUMO2, JADE1, JADE2, JAK1, JARID2, JPH1, JPH3, JPT1, JPT2, KCMF1, KCNAB2, KCNE5, KCNK12, KCNK5, KCNMB4, KCNN1, KDM2B, KDM4A, KHDRBS3, KHSRP, KIF17, KIF1A, KIF22, KIF23, KIF26A, KIF2A, KIF3C, KIF5A, KIF5C, KIFC1, KIFC2, KLF7, KLHDC4, KLHL23, KLHL4, KLHL7, KLKB1, KNTC1, KPLCE, KPNA2, KPNB1, KRTAP4-12, KRTAP4-7, L1CAM, L1TD1, LAPTM4B, LARP1, LARP4, LARP7, LARS2, LAS1L, LBR, LCK, LDHB, LEFTY1, LEFTY2, LGALS14, LHX4, LIG3, LINGO1, LMNB1, LMNB2, LPAR3, LRP8, LRR1, LRRC20, LRRC3, LRRC41, LRRC8A, LRRN1, LSM3, LSM4, LSM7, LTAP1, LUZP1, LYAR, LYPLA2, M6PR, MAD1L1, MAD2L1, MAD2L2, MAGEC3, MAGED4, MAGOH, MAK16, MALSU1, MAP1S, MAP3K9, MAP4K1, MAP4K4, MAPK1IP1L, MAPK7, MAPKAP1, MASTL, MAT2A, MBD2, MCAM, MCM10, MCM3, MCM4, MCM5, MCM6, MCM7, MCM8, MCU, MDN1, MECR, MED13, MED22, MED27, MED31, METTL1, METTL13, METTL5, MID1IP1, MIER2, MIF, MIIP, MIS18A, MLLT11, MMP10, MMP15, MND1, MPHOSPH9, MPV17L2, MRGPRF, MRM2, MRPL12, MRPL14, MRPL16, MRPL2, MRPL23, MRPL39, MRPL42, MRPL44, MRPL47, MRPL50, MRPL51, MRPL52, MRPL57, MRPL9, MRPS12, MRPS15, MRPS17, MRPS18A, MRPS18C, MRPS21, MRPS34, MRPS5, MRPS7, MRPS9, MRS2, MRTFA, MRTO4, MSH2, MSH6, MTA3, MTAP, MTCL1, MTF2, MTFR2, MTHFD1L, MTHFD2, MTMR2, MTRF1L, MUC12, MUTYH, MYCN, MYL7, MYO10, MYO19, MYOZ3, NAA15, NACC1, NACC2, NALF2, NANOG, NAP1L1, NAP1L3, NASP, NCAPG2, NCBP1, NCKAP1, NDC1, NDRG4, NDUFA2, NDUFAF2, NDUFAF4, NDUFV3, NECTIN3, NEFL, NEFM, NETO2, NFE2L3, NFKBIB, NHSL1, NIFK, NIP7, NIPA2, NKAIN1, NKAIN4, NKAP, NLGN4X, NLN, NLRP12, NLRP7, NME1, NMRK2, NMT1, NMU, NOAZFP, NOCT, NODAL, NOL10, NOL4L, NOL7, NOL9, NOLC1, NOP10, NOP16, NPEPPS, NPM1, NPM3, NPPB, NPTX2, NR6A1, NRDC, NREP, NRK, NRM, NSG1, NTHL1, NTMT1, NTS, NUAK2, NUCKS1, NUCLEOLIN, NUDT1, NUDT10, NUDT11, NUDT15, NUDT21, NUDT5, NUFIP1, NUP155, NUP160, NUP205, NUP210, NUP43, NUP50, NUP62, NUP88, NUP93, NVL, NXPE1, OCIAD2, OGG1, OLFM2, OPN3, ORC3, ORM2, OSBPL10, OSBPL1A, OSBPL6, OTC, OTUB2, OTUD7A, OTX2, PA2G4, PABPN1, PACSIN1, PAFAH1B1, PAICS, PAK1, PANK1, PANX1, PAPLN, PAPOLG, PAQR4, PAQR9, PARL, PARP1, PASK, PAX3, PCGF6, PCNX2, PCSK9, PCYT1B, PDCD11, PDCD5, PDE6G, PDF, PDHA1, PDHB, PDK1, PDS5A, PDXP, PECR, PFAS, PFDN2, PFDN4, PFDN6, PFKP, PGAM1, PGAP4, PGAP6, PGBD1, PGBD5, PGGT1B, PGK1, PHACTR2, PHB1, PHC1, PHF19, PHF21B, PHF23, PHGDH, PIAS2, PIAS4, PIERCE1, PIF1, PIGW, PIK3R5, PIM2, PIN4, PIP5K1A, PIPOX, PITPNC1, PLA2G3, PLAA, PLAAT1, PLAU, PLCXD1, PLEKHG2, PLK4, PLP1, PLPBP, PMAIP1, PMEL, PMM2, PNMA3, POC1A, PODXL, POFUT3, POLQ, POLR1B, POLR1G, POLR2C, POLR2D, POLR2F, POLR2I, POLR3G, POLR3K, POP7, POU5F1, POU5F1B, PPARGC1B, PPAT, PPCDC, PPM1B, PPM1G, PPP1R11, PPP1R17, PPP2R1B, PPP2R2B, PPP2R2C, PPP2R5E, PPRC1, PRDM14, PREB, PRELID1, PREP, PRIM2, PRKCQ, PRKCZ, PRKG1, PRMT5, PRMT6, PROSER1, PRPF19, PRPF38A, PRPF40A, PRPS1, PRPS2, PRSS2, PSIP1, PSMA2, PSMA7, PSMB4, PSMB5, PSMB6, PSMC3IP, PSMD1, PSMD12, PSMD3, PSMD4, PSMD7, PSME3, PSMG1, PSPH, PSRC1, PTBP1, PTCD1, PTPN12, PTPRG, PTPRS, PTPRZ1, PUM3, PURB, PUS1, PUSL1, PWP2, QTRT2, RAB3B, RAB3IP, RAC1, RAD18, RAN, RANBP1, RAP2B, RAP2C, RASGEF1A, RASL10B, RASL11B, RBM12, RBM15, RBM17, RBM19, RBM28, RBM34, RC3H2, RCC1, RCC2, RDH11, RDH12, RDM1, REST, REXO4, RFC2, RFC3, RFC5, RFFL, RFT1, RFWD3, RGMB, RHBDD3, RHEB, RHEBL1, RIOX1, RIPPLY2, RIT2, RMI1, RNASEH1, RNASEH2A, RND2, RNF182, RNF187, RNF220, RNF26, RNF31, RNGTT, ROR1, RPA3, RPAP1, RPF2, RPL10L, RPL22L1, RPL23A, RPL39L, RPLP2, RPP21, RPRM, RPS10, RPUSD2, RPUSD3, RRAS2, RRM1, RRP12, RRP15, RRP1B, RRP36, RRP9, RTBDN, RTN4IP1, RTN4R, RTP1, RUNDC1, RUVBL1, RUVBL2, S100A13, SAC3D1, SAE1, SALL1, SALL2, SALL3, SAMD4A, SAPCD2, SARS2, SAXO1, SBK1, SCAF4, SCAMP4, SCAMP5, SCG3, SCGB3A2, SCLY, SCML4, SCNM1, SCO1, SCUBE1, SDAD1, SDCCAG8, SEH1L, SEMA3A, SEMA6A, SEPHS1, SERBP1, SERF1A, SERPINB9, SERPINE1, SERPINE2, SESN2, SET, SETD3, SFPQ, SFTPC, SFXN4, SH2D5, SH3GL2, SHF, SHMT2, SINHCAF, SIPA1L1, SKA1, SKP2, SLC13A3, SLC16A1, SLC16A10, SLC17A9, SLC1A5, SLC25A13, SLC25A15, SLC2A14, SLC2A3, SLC2A6, SLC30A1, SLC30A7, SLC35B4, SLC35F1, SLC35F2, SLC37A4, SLC39A1, SLC45A3, SLC5A10, SLC6A15, SLC6A19, SLC6A8, SLC7A1, SLC7A11, SLC7A3, SLCO4C1, SLIRP, SMARCA1, SMARCA4, SMARCA5, SMARCD1, SMC2, SMC4, SMO, SMPDL3B, SNAPC4, SNCB, SNRNP25, SNRPA, SNRPA1, SNRPB, SNRPC, SNRPD1, SNRPE, SNRPF, SNRPG, SNRPN, SNTG1, SNURF, SNX12, SOCS1, SOX11, SOX15, SOX2, SOX3, SOX4, SPAG4, SPATC1L, SPC25, SPECC1, SPIB, SPMIP5, SPMIP6, SPOUT1, SPP1, SQLE, SREK1IP1, SRF, SRPK1, SRR, SRRT, SRSF10, SSB, SSBP1, SSNA1, SSRP1, SSTR4, SSU72, SSX1, ST8SIA2, STAC, STIP1, STK11, STK33, STK35, STMN1, STRBP, STX6, SUPT16H, SUPT3H, SURF2, SUV39H2, SV2A, SVIL, SYNCRIP, SYNGR3, SYPL2, SYT1, SYT3, SYT6, SZRD1, TAAR5, TAF4B, TAF5L, TAFA5, TARBP2, TARS1, TARS2, TBCA, TBCD, TBCE, TBPL1, TBX4, TCEAL2, TCERG1L, TCF19, TCF3, TCOF1, TCP1, TDG, TDP1, TDRKH, TDRP, TEAD4, TENT5B, TERF1, TERF2, TERT, TESPA1, TET1, TEX10, TEX14, TEX15, TFB1M, TFDP2, TFIP11, TFR2, TGS1, THADA, THAP9, THOP1, THY1, TIMM10, TIMM13, TIMM17B, TIMM22, TIMM23, TIMM44, TIMM50, TIMM8A, TIMM8B, TJP1, TKT, TLCD3A, TLE6, TMEFF1, TMEM11, TMEM132A, TMEM201, TMEM52, TMEM64, TMEM97, TMPO, TMSB4Y, TNFRSF8, TNFRSF9, TNFSF8, TNNI3, TNNT1, TNPO1, TNPO3, TOE1, TOMM22, TONSL, TOP2A, TOP3A, TOPORS, TPI1, TPM1, TPM3, TPMT, TRAF2, TRAF7, TRAM1, TRAP1, TRIM24, TRIM28, TRIM37, TRMT6, TRMT61A, TRO, TRPM8, TSEN15, TSLIG1, TSPAN12, TTC1, TTC39C, TTF1, TTF2, TTI2, TTL, TTLL4, TUBB, TUBB3, TWNK, TXLNA, TXN, TYR, TYRO3, U2AF1, U2AF2, UBA2, UBB, UBE2I, UBE2NL, UBE2O, UBE2Q1, UBFD1, UBL5, UBL7, UCHL1, UCK2, UFD1, UGP2, UGT3A1, UNC13A, UNC5A, UNC5D, UNG, UPF3B, UPK1A, UPP1, UQCR11, UQCRH, URB2, USP10, USP13, USP28, USP39, USP44, USP46, UTF1, UTP15, UTP20, UTP4, UTS2, VCL, VDAC1, VENTX, VPS25, VPS45, VRTN, VSNL1, VTI1A, WARS1, WDHD1, WDR18, WDR3, WDR33, WDR4, WDR43, WDR5, WDR72, WDR74, WDR75, WDR77, WFDC8, WIZ, WNK2, WNK3, WRAP53, WSB2, WTAP, WWTR1, XKR8, XPO4, XPO5, XPO6, XPOT, XRCC5, YBX2, YBX3, YRDC, YWHAE, ZBTB39, ZC3HC1, ZC4H2, ZCCHC17, ZCCHC4, ZFAND5, ZFHX2, ZFP42, ZFP64, ZFP69B, ZIC2, ZIK1, ZNF114, ZNF215, ZNF232, ZNF280B, ZNF281, ZNF286A, ZNF35, ZNF367, ZNF398, ZNF416, ZNF426, ZNF483, ZNF488, ZNF511, ZNF551, ZNF589, ZNF596, ZNF649, ZNF691, ZNF697, ZNF74, ZNF77, ZNF90, ZNF93, ZNRF1, ZPR1, ZSCAN10, ZSCAN2, ZWILCH
Column: gb-2007-8-11-r240-S9.xls-ES_not_eb_bl_breast_epith-Symbol
Caption: involved in heme synthesis (ALAS2). Additional data files 3, 4, 5, 6, 7, 8, **9**  Additional data file 9Genes that are up-regulated in ESCs when compared to breast epithelia  Click here for file

Paper: PMC2258184 (part 1 of 3)
